Paper: PMC9109364 (part 1 of 6)
Gene lists read by software from the paper's tables and supplementary files (Rummagene). Names were converted to human gene symbols, whatever the organism studied; row order is not kept.

Column: 12931_2022_2046_MOESM3_ESM.xlsx-interactions-Gene1
Caption: data, we performed co-expression analysis on our differential expression data set using CEMi Tool [**3**]  Additional file 3. Interactions and over representation analysis results from CEMi Tool
Genes (1036): UCHL1, MEFV, IGFBP2, PF4, MAP3K7, HTR2C, MMS19, HIF1A, ICAM1, PTCH1, TGFB1I1, MT2A, FAU, SRSF9, RPS3, NADK2, MTUS1, RPS6KA3, WT1, ERBB4, IFI16, ACKR4, NEDD4, CXCL3, NEK4, KCNE4, PPP4C, GCH1, FMN1, MX1, CCL1, NCOR2, MOV10, HRAS, DDX5, PNPT1, PLA1A, CHAC1, SLC25A51, PCNA, WWC1, RBM3, LMCD1, SF3B2, CSPG4, RAD21, NT5C2, NONO, CCL26, USP15, MECOM, PPP2R2C, SMN1, IL27RA, PSEN1, RRAD, WWP2, PIK3R1, PRELP, CDK2AP2, SIM2, ADRB2, TNFAIP3, TAB1, SDCBP2, EPHB6, KLHL13, IKBKG, CCL5, PLEKHA5, CDC42, TMTC1, NTM, PTPRO, APOL3, HCK, AURKA, NXF1, KIF20A, HMGCS1, AHNAK2, RHOA, SKIL, NEDD4L, RAD54B, BNIP3L, ABCB1, MIB1, PREX1, VAV1, MAP3K5, PALB2, LIN54, TLR2, CFB, NUDT18, TERF2IP, PTBP1, ANLN, TFRC, ETV1, SNTA1, RSAD2, DVL2, ATXN1, ACHE, SKP2, CHMP4B, DES, ERBB2, TOP1, PARD6G, GSK3B, NIF3L1, DISC1, KCNA3, PPP2R2D, NFIA, ZMYND8, KDR, HLA-DRA, CD40, KPNB1, CCR9, DDX3X, YBX1, PTPRJ, MN1, MKX, SLC22A2, APEX1, KCND3, IL16, KHDRBS1, CD81, TERF2, PCSK9, E2F6, VKORC1, SDHA, CXCR4, TRPC6, EGFL6, QKI, TRIM24, OCIAD1, DAXX, NFKB1, CECR2, CUL1, PPP1CA, BDKRB1, BAG4, ITGB1, CDKN1C, NEURL1B, EEF1G, ARID1B, RPS20, MYH9, C2, PRC1, SNRPD1, MYCBP2, PATL1, KIF23, PRKACA, MTCL2, ZBTB16, CDK2, AHSP, USP18, HSPB1, CDON, STING1, CENPU, RALBP1, MDM2, RGS4, OPRL1, HSP90B1, CPSF1, ITK, MCL1, PABPC1, API5, IFI35, PSMD4, CXCL11, HTR2B, ERN1, RABEP1, HIVEP3, MAP4K5, SGTA, PLA2G4A, PTK2B, RHOT2, DCAF7, JPH2, TK1, MTDH, MKRN2, LGALS9, COL8A1, SP100, WNK4, ELK1, EBI3, HNRNPK, STARD8, VCAN, NLK, SMAD1, ESR1, RPL29, THRA, MAPK12, MAF, LCK, IRF8, YWHAG, HINFP, KIN, ACO1, BIRC2, SYNCRIP, PDIA4, CD274, CTNNB1, RPL27, RPS28, EMC2, IL6, CBL, TBK1, NFKB2, NCK2, PACSIN1, ACVR1, SIRT7, RMC1, CALCOCO2, CCL21, MAP3K4, CCL20, TLK1, NUDT3, IFIT2, MEX3B, TAP2, SMURF1, FBP1, AGR2, THRB, COL14A1, HNRNPUL1, CLN8, ARRB1, CYSLTR2, FBXO7, TMEM209, HSPD1, PTPN12, GRB2, IKBKE, MTCH1, TRIM66, BRCA1, HNRNPA3, PSMA1, PRKCB, CERS2, MME, TCF21, VMA21, U2AF2, HLA-DMA, MAVS, TRAF6, TLE4, NF2, AURKB, PURA, HIPK1, FBXO25, TFDP1, SH3KBP1, RBMS1, EHMT2, DAPK1, SEMA3D, SRC, XIAP, CYSRT1, RPS6KA5, CCND1, AGTR1, RPS21, SNRNP70, ARNT, ABI1, TNFAIP2, RAB5A, DDX21, SF3A1, FBXW11, ENPP2, CADM1, CXCL8, BRIP1, SMAD9, PSG5, SNRPD2, OPRM1, PRKAA2, HUNK, NDUFV3, TAP1, CHRM2, HSP90AA1, LAMC2, HDAC1, RSPO3, NPR2, SHC1, H1-4, CRYAB, OXTR, AMPH, NES, PPIB, HNRNPA0, H4C1, ATF2, SORT1, CKB, ADORA1, SRP9, HOXB6, HIF1AN, PPP3R1, NPC1, EXD2, CHDH, MYO15B, SFXN1, GFAP, ERP29, LIMK1, TNFRSF9, BATF2, PRPF40A, HLA-B, RCN3, PRNP, CCL7, SGK1, RMDN3, MAOA, NR4A1, TRAF2, RYK, CXCL9, NFASC, TRPA1, PCBP2, SF3B1, ZNF598, RELB, C11orf58, IL6R, IRAK2, TRIM63, RPL6, SNRPG, RACK1, TOLLIP, RTN1, DHX36, PSMA3, RPL22, HMMR, CCL25, NPR3, PRKAA1, APC, PSMB10, CLU, PPP1R3C, IRF3, SNRPE, FKBP5, BCAR3, LRRC3, HNRNPUL2, TNF, PURB, GEM, GADD45A, FZR1, PTGS2, APP, UBD, NUMA1, CUL3, NFKBIA, HLA-DOA, TSC22D3, PDZD2, XPNPEP2, MAPK8IP2, DKK1, SMARCA2, TRIM33, SOCS3, ACIN1, SERPINB2, CSF1, RBP1, HSPA5, H1-5, PARP14, FLT1, RPL15, HNRNPR, TERF1, PSMB8, PLK3, OAS3, MAGOH, ITSN2, ANGPTL4, PALM, BCL6, RASSF5, AKT1, KRAS, PDLIM4, CASP8, SSTR2, CSNK1A1, DGKI, SMURF2, UBQLN4, CNOT9, ABCD3, SH3GL2, ANXA11, EMG1, SLC6A4, PCK1, DAZAP2, SHBG, SP110, SLC25A6, BST2, DNAJC6, RSL1D1, MTCH2, PSAT1, PLEC, SNCA, BAG3, HMGA1, IQCB1, MDFI, PER3, HSPB8, MAP3K20, TNFRSF1A, SP1, KCND2, XRCC6, SNRPB, KYNU, STX11, BTRC, UFD1, BHLHE41, LIMK2, PSMC3, NIT2, LZTS2, ACTB, FAM107A, CCL11, YWHAE, STAG2, MAPK7, PLSCR1, PSMC5, PRKCA, TRIM54, AIMP2, CIC, PMAIP1, STK3, MKI67, DHX9, PLCB1, CAV2, HSPB2, TIFA, SAMHD1, KIT, PABPC4, JAK2, CSNK2A1, COMMD8, CPNE8, IGF2BP1, PRKCZ, CHMP4C, BRD2, UQCRB, H1-1, SMARCA5, FIS1, COL11A1, MYOC, BARD1, GNAI1, OAS1, TGM2, MRPL12, RPS6KA6, AP1M1, GRB10, CCL27, ATN1, HDAC2, PABPN1, CITED2, CCDC68, MYBL1, CXCL12, ILF3, RRAGA, ERBB3, H2BC21, TNFSF13B, DTNA, CHEK2, YWHAQ, NKX3-1, PRKCI, RPL30, PRKD1, SLC1A1, CLN3, CXCL6, ERCC1, ZNF787, ANXA6, FADD, LRRC31, SUV39H1, CABLES1, PTEN, RUNX3, IFI6, PIK3R3, GARRE1, POT1, PHLDA2, RPL18, SEC61B, FMNL1, SATB1, TSSK6, KLF15, COPS5, ECT2, ACD, SOCS1, CIT, TRAF1, HBEGF, ZNRD2, PSMA4, MEST, LURAP1L, XAF1, SNX3, DAZL, VIM, SREBF2, HNRNPAB, COG5, EPB41L3, CDYL2, IGFBP3, SGCD, MBP, APOA2, FUBP3, SFRP1, AFAP1L2, BMPR2, TRIM3, PPIL1, LIN9, IL12RB1, ANO1, PDS5A, EBF1, LDLR, PPP2R2B, SNRPA, NUDT21, MAPK13, FRAS1, TLR3, NR1H2, MYC, DSTN, MAPK14, EEF1A1, HNRNPD, SCARA3, RXRA, KIAA1217, ALYREF, AP2A1, RELN, UGCG, OSR1, CCR4, VAPB, UBE2N, CUL4A, SULT1E1, TNFSF10, ITGA6, HNRNPDL, MAPK6, SOX9, TRIM13, ARID5A, ACVR2A, ELOC, CRIPTO, LGALS3, CIITA, PSMC2, TRIM25, HECW2, RIGI, KLHL21, CUL5, HNRNPH1, ALDH1A1, TNFSF14, ABI2, EPN1, MMP12, PTGIS, USP7, H2BC15, TIRAP, ITSN1, KIF14, NPTX1, DLG4, FOXO1, CAMK2G, CRK, HERC5, EGLN3, BRD4, CACNA1A, BCL2L11, EWSR1, PRDM1, PTTG1, NPM1, EP300, DPF3, LIN37, CCL17, CISH, ANXA7, U2AF1, BCL2L1, IRF7, PDE4B, SPHK1, XRCC3, FN1, HAPLN1, ERLIN2, RPL7, DOCK3, CALM1, TGFB1, HMOX2, RORB, H3-4, RPSA, PTGES, IRF4, EYA1, SCN1B, HIPK2, TP53, BRD1, EMC1, HNF4A, H1-2, PAK1, ELAVL1, BHLHE40, DIDO1, ATF3, PLA2G4C, CHRM5, MAPK3, MLH1, CREBBP, ACTA2, SCD, PTMA, PHB1, HNRNPL, SAFB, DOCK5, CBX4, NOS2, NFKBIE, TFAP2C, IGF2BP2, SMG7, CALR, INO80B, FGF7, CCL2, TSC22D1, TOE1, AKR1C2, CCL28, CSNK2B, JAK3, PPL, CXCL5, PLB1, IFIH1, GDF15, RNF115, NADSYN1, SRP14, TYMP, DDX6, TNK2, MYD88, PDK4, SMARCA4, PPBP, CXCL2, TFAP4, GBP5, UTP14A, CXCL10, H1-10, AR, CKMT1A, ZDHHC23, RASL10B, RAF1, EGR1, HNRNPC, PPP2R2A, ZNF423, LRRK2, SLC25A46, PUM1, APOA1, TNIK, PEBP1, SIRT1, AP2M1, KAT2B, SRSF3, YWHAZ, PRKAG3, NUAK2, APTX, CD74, EMC4, PPP1R14A, FUS, VHL, CLSPN, LNX1, VCAM1, GAS7, CXCL1, TKT, ACTN1, SPTBN1, SPRING1, PDCD1, KRI1, EPSTI1, TXNRD1, NOTCH1, ARHGAP42, PPM1D, CUL2, STC1, MAPK11, MAGEA11, UBC, SMAD3, TRIM29, PTPN1, CCL13, PAN2, IRAK1, CDK9, LYN, SQSTM1, FKBP8, RABGAP1L, A2M, GBP2, PSMA7, ADCY5, JUP, MARK4, IFIT3, SOD1, MAP2K1, CXCL14, LAMA3, EPAS1, SLC1A3, HGS, RPL8, TRAF3, IL7R, S100A10, P4HB, IGSF10, ZC3H7A, ATP5PD, NDFIP2, RNF126, GPR37, GADD45G, BIRC3, SNRPF, ENOX1, RPP14, ANK2, KCNE3, MSN, GPR35, RAD51, NUCLEOLIN, CGNL1, HIF3A, IFIT1, TGFBR3, SMAD4, ANKRD1, SREBF1, FASN, ARHGEF15, HMGN2, TRIM28, NLRC5, SRRM1, PMEPA1, AKAP1, ACVR2B, ESR2, PDE6D, BCAR1, IGF2R, IDO1, GFI1B, MET, BATF3, NTRK1, PITX1, SORBS3, TINF2, FLNA, RND1, OAS2, SYT7, MYH11, CDK5, PGR, RPL31, PPP2R1A, CCL8, PTGER4, ALB, LIMS1, SSB, SNIP1, PARD3, OLFML2B, TRIM55, TERT, DDX39B, UBE2I, SOD2, ERAL1, HPSE, STAP2, RAP1B, PDGFRL, HSCB, CEBPA, CSGALNACT1, CNTNAP2, PCMT1, FBXL4, GPRC5B, HUWE1, RB1CC1, CCL16, GRIA1, TTR, ATM, LSM14A, RARA, CCL24, IL33, IL27, TEK, SNRPD3, SRGN, LAP3, PTPN11, RAC1, IRF1, GRSF1, F2RL1, SCN8A, EGFR, RASSF2, PRKDC, CDC37, SNAP23, KDM5B, HLA-DPB1, TENT5A, SMAD2, H2AX, MAPK1, PDIA3, DIO2, MAP4, NR1D1, ILF2, CBX2, MGA, CC2D2A, INS, RIPK2, EGR2, C1orf115, FGFR4, ADAP1, FOXG1, IER3, PSMB9, NOD2, IL1B, EIF2AK2, ISG15, AGTR2, CAV1, RIC1, G3BP1, RPS6KA1, PNMA1, SF1, ZBP1, NR1D2, TANK, C3, RNF144B, REPS2, NRG1, NOTCH2, TGIF1, PPARG, IGSF8, RDH11, BCAP31, YBX3, PIM1, SH2D3C, TNFRSF14, SAMD4B, PML, RELA, SPTAN1, PPP1CC, CDC45, GLP1R, ATXN1L, NDEL1, HNRNPH3, CDKN1A, CASP10, ABHD16A, ARHGEF4, RAB7B, CRABP2, CD38, ACVRL1, CDK1, MOB3B, RAD23A, CSNK1D, RNF216, TNC, RBMX, INSR, PSMA2, CAND1, CIRBP, TRAIP, LATS1, HNRNPU, PSMB6, ST7, HTRA2, CBX3, GART

Column: 12931_2022_2046_MOESM1_ESM.xlsx-FPvsControl-Unnamed_0
Caption: treatment group and their pairwise comparisons with other treatments are given in Additional file **1**  Additional file 1. Differential Gene Expression in pediatric ASM treated with control, FP, TNFα, IFNγ, and/or TNFα/IFNγ
Genes (446): TNFRSF11B, DAB1, ERG, FSTL3, NR1D2, PAPLN, PRSS35, ABAT, HSPA12B, NRXN3, MAOA, CEBPD, SCD, COL25A1, KCNK6, PER1, E2F7, DUSP1, HIF3A, ARHGEF26, MAP2, LOC102724428, DBP, CRISPLD2, CHDH, MYO16, LGI3, ADH1B, SAP30, CYP24A1, RGS4, PER3, ARSI, TG, SLC16A12, PLB1, SSH2, COLEC10, CIDEC, TGM2, PKIA, GALNT18, MT1M, TENT5B, PRUNE2, FIBIN, ALDH3A1, IL33, CORO6, SYT12, SERTAD4, SAMD12, EFHD1, GASK1B, ACKR2, PGBD5, MT1F, IMPA2, GALNT15, KRT19, NEXN, MYH7B, NGF, ADAMTS2, PDE4D, RASD1, GLUL, CCIN, TIMP4, TSPAN2, NDNF, RASEF, SIPA1L2, GRPR, AGT, GRIK4, CILP, SAA1, FOXO1, WDFY4, CCDC68, TNFRSF19, ACSS1, CCDC3, TUBB3, HPSE, ZNF365, KLF9, OMG, RAPGEF5, PLXNA2, DOK5, TRPV6, PRR5L, SLC14A1, COL4A3, NKD2, TSC22D3, SLC19A3, CREB5, EML5, CST6, ACKR4, SAMD3, NTM, FGD4, CORIN, DKK2, ZNF423, C1QL1, IP6K3, ICAM2, ALOX5AP, ERVMER34-1, IL12RB2, KCNJ6, CXCL12, ALDH1L1, FRMD5, IRS2, TPD52L1, ATP1A2, FRZB, RASL11A, TNFSF9, FNDC5, SYT16, NKD1, F2RL1, FOXD2, TFAP2A, MAP1LC3C, FZD5, ANGPTL1, ADAMTS14, FABP4, EBF1, MMP3, ABCB4, CPA4, SMIM3, TRNP1, IL34, ITGA11, INPP4B, SH2D5, ELFN2, ARRDC2, ADRA1D, SCN7A, SPON1, CHL1, CRABP2, RASSF2, CCN3, MMD, BATF2, COL10A1, PTGIS, SAT1, FGF22, MMP27, SLC7A5, NPTX1, APOD, FGFR2, SNAI2, TM4SF20, ELOVL2, PRSS3, PKNOX2, CCDC69, CACNA1G, KLF15, FGF13, RASGRP1, GRHL1, SERPINB2, NEBL, CADM1, TFPI2, ADAMTS1, EGR3, KIAA1755, STEAP3, NFIL3, NPAS1, KLHDC7B, TSLP, LRRTM2, KRT4, CHST7, PYCR1, TNFRSF12A, ST6GALNAC6, ADM2, LRRC32, CNIH3, CARMIL1, NR1D1, C16orf89, DCXR, LAMA2, FAM90A1, NXPH4, WNT2, SPOCK2, ANO3, LAMA3, LFNG, LONRF2, CHAC1, IGFBP2, CYTL1, HUNK, DEPP1, OTOGL, LDHD, FABP3, INHBB, TNFAIP6, TMT1A, KCNN4, PLN, GCNT1, VCAM1, CLDN11, B3GNT5, OLAH, PLPPR4, PLXNA4, AIF1L, KCNJ15, MMP15, PRR29, IGSF10, TNFSF15, ALOX15B, C11orf87, BHLHE40, EPHA5, SCUBE3, RNF112, DUSP8, HSD11B1, MOB3B, DACT3, MX1, IL17RD, NNMT, PSG5, TLDC2, GGT5, KIF21B, ZBTB16, C6, FLRT3, DHRS3, KIF26A, SEMA3A, SAMHD1, GPER1, WARS1, PPP1R14A, DOCK2, MEST, MYBPH, C7, LHCGR, RASL11B, PSG1, SLC7A8, GDF15, ADAM12, DPEP1, GAP43, CCKAR, OLFM2, SLITRK6, PRKAG2, EVA1A, CHRDL2, MALL, NID1, SOX4, ETV1, CLCA2, CLDN1, MTHFD1L, GAL, PCSK9, FSTL5, POU2F2, COL28A1, EREG, GJA3, SERPINE2, PIK3R1, SORBS1, USP53, PCSK2, SPARCL1, AOX1, GCHFR, SLC16A6, TENM4, CRLF1, ERRFI1, PMEPA1, ABCA13, LRRN1, TOGARAM2, TIPE3, KCND2, HES1, SORT1, PAIP2B, PER2, PAK3, FST, GREM2, SUN2, TJP2, ACAN, TSPAN18, NRG1, SLC1A7, OTULINL, DRD1, CELF2, FKBP5, SLC25A18, PTGS2, FGL2, RASL10B, CMPK2, TNFSF18, ABCA6, DUSP6, SULT1C4, ARL4C, ATP8B1, ARMC12, MT1E, CYFIP2, LRRC15, INSYN2A, SLC6A9, FER1L6, INSYN2B, ANO1, PDK4, TNFRSF10C, ADAMTS5, IL21R, MT1X, DHCR7, RAC3, PIEZO2, SIGLEC15, COL26A1, ITGA10, IRF4, ISM1, ADRA1B, FAM107A, GPX3, ACTC1, CCL7, SLC7A14, ABI3BP, PLEKHG1, UNC5B, CACNB2, PSAT1, MXRA5, EPHB2, TENT5A, TRABD2B, SYN2, OCA2, DRD4, MYH13, IER3, AURKA, MPP3, PCDH10, FBXO32, STOX1, TMEM132B, ANXA4, IL6, MARCHF10, SLC17A7, SHISAL1, SLX1B, APOB, CIART, PPP1CB, ANGPTL7, GPR68, EGR1, TMEM26, TMEM35A, PKDCC, CITED2, EGR2, MMP7, GRIN2A, MEOX1, CELSR1, TRIB3, RTKN2, DYNLT4, TENT5C, STRA6, GAS7, MMP1, LUM, APCDD1, CD24, RND1, GPRC5B, ZNF385D, RELN, WNT11, ANOS1, ESM1, ETV4, TEF, NUDT4B, SIK1, AFF3, CD163, ADAMTS15, PRODH, HMMR, TSPAN11, SEPTIN4, BAALC, ADCY4, PLA2G4A, DKK1, MMP10, LIF, STEAP4

Column: 12931_2022_2046_MOESM1_ESM.xlsx-FPvsControl-Unnamed_1
Genes (445): FNDC5, SYT12, ANXA4, BAALC, ANO1, PRKAG2, INSYN2B, FGF22, SSH2, TSPAN2, KCNN4, PLB1, COL25A1, OLAH, SPON1, PLPPR4, ELFN2, DRD1, MMP7, SCD, PDK4, LAMA3, SIGLEC15, B3GNT5, PDE4D, LRRC32, RAC3, GRIK4, STEAP4, NR1D2, DRD4, FZD5, C6, SH2D5, TRABD2B, NDNF, POU2F2, ZNF365, KLHDC7B, LONRF2, TNFRSF11B, TNFSF15, LDHD, PRSS3, ALDH1L1, PSAT1, ABAT, RTKN2, NPAS1, HUNK, MYH13, SLX1B, PTGIS, MPP3, DPEP1, CEBPD, SEMA3A, MTHFD1L, SPOCK2, SULT1C4, DKK1, PKNOX2, DBP, TSLP, CD24, CD163, ITGA11, SAP30, MAP1LC3C, AGT, FGFR2, FAM107A, SLC6A9, TENM4, FRMD5, C11orf87, RASEF, ICAM2, SUN2, CCN3, SLC14A1, FOXD2, CARMIL1, KIF26A, RELN, USP53, NID1, ATP8B1, PLXNA2, TM4SF20, CLCA2, CHL1, ADM2, NTM, DAB1, ST6GALNAC6, WARS1, PCSK2, MYH7B, MALL, PKDCC, EPHB2, APOB, CILP, TIMP4, CCDC68, PRR5L, ACAN, IMPA2, RND1, ACSS1, ARSI, MXRA5, PER3, TNFSF9, F2RL1, CCDC69, IL33, NEBL, TENT5A, CYP24A1, PPP1R14A, CHST7, LRRC15, PAK3, KCNJ15, COL10A1, DHCR7, IRF4, C7, ETV4, ERVMER34-1, IGSF10, MARCHF10, EGR3, GPR68, EREG, PSG1, PMEPA1, IL21R, EPHA5, NFIL3, C16orf89, GAP43, MYO16, PYCR1, IGFBP2, TGM2, ADCY4, MMP27, SLC25A18, DOCK2, PLN, ABI3BP, FAM90A1, NKD2, TNFRSF10C, PAIP2B, SYT16, CIART, RASD1, FBXO32, SHISAL1, PKIA, SNAI2, OTOGL, VCAM1, ANGPTL1, CORO6, GJA3, E2F7, CITED2, ZBTB16, TSPAN11, CRLF1, EGR2, ALOX5AP, GRHL1, GRIN2A, SLC7A8, CYFIP2, LRRTM2, ADAM12, LUM, ARRDC2, SERTAD4, SLC1A7, TJP2, FRZB, PPP1CB, ANGPTL7, ITGA10, SCUBE3, DUSP8, FOXO1, MMD, ZNF385D, BATF2, TENT5C, OCA2, TRIB3, SORBS1, DUSP6, KCND2, TNFAIP6, BHLHE40, PIK3R1, PLEKHG1, DHRS3, CORIN, KLF15, WDFY4, IRS2, LHCGR, IL17RD, AIF1L, TNFRSF19, IER3, RNF112, ERRFI1, CMPK2, ADAMTS14, GDF15, GPX3, ACKR2, TENT5B, CACNB2, SERPINB2, INSYN2A, NEXN, TRPV6, ATP1A2, KIAA1755, RASGRP1, SORT1, RASSF2, FER1L6, SCN7A, CNIH3, PAPLN, ADAMTS5, NKD1, SAMD12, PRODH, GREM2, APOD, TMEM132B, CACNA1G, EGR1, PER2, AFF3, IP6K3, EBF1, GALNT18, SLC16A6, TSPAN18, GALNT15, TPD52L1, COL28A1, GASK1B, IL34, SAT1, STOX1, KRT4, ARL4C, GAL, STEAP3, RASL11B, RASL10B, SIPA1L2, SIK1, INPP4B, SYN2, DUSP1, SMIM3, KIF21B, WNT11, MT1E, ESM1, ARHGEF26, AOX1, FGF13, PRSS35, ABCB4, GRPR, MT1F, FABP3, MEST, NXPH4, MMP1, NGF, TRNP1, HSD11B1, SPARCL1, HPSE, MYBPH, SOX4, CYTL1, MMP15, ELOVL2, ZNF423, CCL7, MT1X, ADRA1D, ADRA1B, MEOX1, SLC7A5, TFPI2, PTGS2, TG, SAA1, CHRDL2, FABP4, CELSR1, RGS4, UNC5B, TNFRSF12A, PIEZO2, CPA4, MX1, CRISPLD2, CRABP2, CST6, ARMC12, COLEC10, NRXN3, TLDC2, HIF3A, ETV1, CHDH, INHBB, LGI3, HMMR, FGL2, PSG5, C1QL1, RASL11A, MMP10, SLC17A7, DCXR, LAMA2, ACKR4, NUDT4B, PGBD5, AURKA, ISM1, TMEM35A, EVA1A, ANOS1, SEPTIN4, DYNLT4, TIPE3, FIBIN, APCDD1, TOGARAM2, PRUNE2, MOB3B, STRA6, SAMD3, MAOA, DKK2, CCIN, EML5, HES1, NNMT, ACTC1, CELF2, GAS7, ANO3, EFHD1, ALDH3A1, TUBB3, LFNG, GCHFR, DACT3, GCNT1, NR1D1, GPRC5B, CCDC3, FLRT3, ADH1B, WNT2, CREB5, FST, DEPP1, RAPGEF5, GLUL, TEF, ERG, KCNK6, SERPINE2, OMG, OLFM2, TSC22D3, SLC16A12, CADM1, TMEM26, TMT1A, FGD4, FSTL5, TFAP2A, KRT19, CHAC1, FKBP5, CIDEC, CLDN1, PCDH10, MMP3, SLITRK6, PCSK9, HSPA12B, TNFSF18, SLC19A3, SAMHD1, MAP2, CCKAR, ADAMTS2, IL12RB2, ALOX15B, ADAMTS1, LIF, GGT5, DOK5, SLC7A14, FSTL3, ADAMTS15, PLXNA4, OTULINL, COL4A3, LRRN1, PER1, MT1M, NPTX1, COL26A1, CLDN11, ABCA13, IL6, PLA2G4A, ABCA6, CXCL12, PRR29, GPER1, KCNJ6, KLF9, NRG1

Column: 12931_2022_2046_MOESM1_ESM.xlsx-TNFvsControl-Unnamed_0
Genes (903): FAM241A, MT1M, ACTN2, AK5, MACROH2A2, PLPP2, CCL11, LRRC49, PDLIM4, SESN3, INSYN2A, LIPG, DNER, BCL2A1, IL17RD, NOD2, S1PR1, CXCL3, APOL1, ANKRD65, GSAP, HSD17B14, APBA2, TRPA1, IL15RA, PDE4D, NINJ1, MRGPRX3, INMT, CXCL11, MYO10, VASH2, PTGDR2, MEST, PLSCR1, BTN2A2, CCN5, ESM1, OTULINL, PANX1, TNFRSF19, FHL1, GVQW3, FOXF2, ATP1A2, CCL8, BID, IL4I1, CLSPN, NOS2, BCL7A, SGPP2, PPIF, FAM167A, IRF7, PARP9, GPR84, SPIB, ERAP1, KDR, GBP1, TMEM205, KYNU, SAMD13, KCNJ6, CGAS, ATP8B4, SLITRK6, CHADL, CFAP161, PHLDA2, UBE2L6, PLCB1, HLA-B, IL13RA2, TNXB, TMEM26, NFKB2, PLEKHB1, OSR2, ANO9, PSME1, ADAP1, ANGPTL1, FGL2, PTGES, PDE1A, RND2, SIK1, ARHGAP42, ASPN, AMT, SLC8A3, PRAM1, TMEM51, GATA6, PLEKHG6, DEPTOR, SAMD11, ICAM1, SCN2B, CXCL8, HES4, MLKL, ADAM33, HMGCS1, CRABP1, IGFBPL1, MMP1, MEGF10, HCFC1R1, IL7R, SLC7A14, IFIT3, HLA-A, UXS1, PTGS2, SEMA3B, MMP3, SOX15, CMPK2, RCSD1, NKX3-1, ZDHHC23, CH25H, IL1A, GK, RFTN1, COL22A1, SGCD, FOS, BST2, CCL20, PTCH1, TMEFF1, SULT1A1, MAP2K6, LRCH1, RASGRP1, CYS1, AKR1B1, PRAG1, CDH6, HSPB3, METTL27, ERVMER34-1, ANKLE2, KITLG, SAA2, CXCL12, RHOH, TLDC2, INKA2, HSF4, DHX58, PARP10, ZNF488, CSF3, PDPN, KCNS2, RGMA, NXPH3, SLC9A9, EPHB6, DDX60L, RASL11B, GPRC5B, TMEM178B, RGS4, PSMB9, CDH22, ST3GAL6, CHST15, GNG7, GRIP2, NRG1, BMAL2, ADM2, RASSF9, ENPP5, PAQR6, OMG, FGD6, RTP4, IRF1, SARDH, DLL4, CHDH, LMTK1, EXTL1, TRIM69, XAF1, SPX, CD37, MSC, MME, SLC2A6, NFKBIE, TSPAN33, PRSS35, JAK3, MMP9, CCKAR, AHNAK2, PIM3, ZNFX1, NLGN3, CSF1, FTCD, SCN1B, COL26A1, PPP3CC, DBI, KNDC1, FPGT-TNNI3K, IFIT5, ZNF704, EGR3, JUNB, PDK4, DRAM1, MEI1, CX3CL1, FAM171B, IL1RN, HERC5, PSME2, MX1, CR1L, SLCO5A1, CXCL5, EREG, RHBDL2, L1TD1, IFI44, SELENOK, IL18BP, IL3RA, WFDC1, HLA-DOB, NPAS1, GRAMD1A, SRGAP3, TRAF1, SMPD2, MTARC1, ITPR2, GRIN2A, CD274, SLC28A3, LPXN, APOL3, MT1X, ZC3H12A, DHRS3, CGNL1, EDN1, ASIC1, TDRD6, KCNA3, LAMB3, CYB5A, ECT2, PLAAT4, C10orf105, RASD2, VWA5A, APOL6, SRGN, PPP4R4, ANKRD1, C20orf204, KCNE3, CXCL10, CSGALNACT1, LFNG, ADORA2A, DTX3L, IL1B, WNT11, MAPT, BDKRB1, LAD1, STAT1, HSPA6, BACH2, CPED1, CCDC169, TNIP3, DDX60, GGT5, RGS5, ADH1C, IRAK2, C2, SLC37A1, RELB, FAXDC2, PARP14, CXCL9, MT1G, A4GALT, JAG2, SPNS2, CD83, ACSL5, NAMPT, RIGI, ENOX1, DCLK3, TRIM36, TM4SF1, KCNK15, RRAD, CCL1, TFPI2, SDC1, ATP2B1, PLN, EYA1, CYP2S1, CPEB1, IL6R, NEURL3, FAM131B, TNFSF13B, PLIN1, GDF10, MYBL1, LYN, CA8, CCDC28B, APOL2, ID3, RNF144B, SSTR2, CTSS, PARP12, USP18, CASZ1, SERPINB8, CELSR2, SYNPO2, MECOM, GJD3, CLDN1, NFKB1, ARID5A, CLSTN3, POPDC2, ITGA1, PDE4B, COL21A1, CUBN, PTK2B, RDH5, SERPINA10, GJB2, FAM90A1, C11orf87, ICAM2, ELFN2, ERBB3, PPTC7, EGR1, TNFSF18, TNFRSF21, EPHB3, HEATR9, ANO1, LONRF2, PLA2G4A, RND1, FRMD4A, FBXW10B, TRIL, CD74, GP1BA, SLC39A8, NCOA7, SHANK2, SLC15A3, COXFA4L3, TAC3, MYLIP, ELOVL2, TLR6, LGALS9, MMP12, HCK, HIVEP3, CELF2, SLAMF8, MT1E, FAM171A2, TMEM229B, TNFAIP6, MAP3K5, KAZALD1, MARCHF3, HSD17B6, BIRC3, RBM20, PLXNA4, P4HA3, MX2, RTL10, IL17RB, GCK, ADAMTS4, INHBB, ALKAL2, SLC14A1, SSTR1, PTH1R, PLAAT2, RASL12, PILRA, EBI3, OLR1, SLC39A14, MTSS1, IL16, BHLHE41, ZNF267, PPP1R14A, TCIM, SLC22A4, RAB26, WIPF3, NFE2L3, TLR2, CDKN1C, L3MBTL4, GBP4, GNA15, TAPBP, OAS2, CYP27B1, FGF18, VANGL2, PHEX, CHI3L2, SYNE2, SLC40A1, OMD, IL33, CYP39A1, TRMT9B, CDKN2B, NEIL1, PRDM6, KCNQ3, TNFRSF13C, BMP2, PTP4A3, ACKR4, LAP3, TMEM91, NRP2, PRR7, SLC4A3, FGF14, ARMH1, GLP2R, GGH, CD82, CYP26B1, NPTX1, MYOCD, PIK3AP1, TNFAIP3, PIK3C2B, NUAK2, SAMD3, LBX2, FILIP1L, NOTCH3, EPB41L4B, TRIB2, FOXQ1, ZNF503, QPRT, CNGA3, PDZD7, IFIH1, SETBP1, CYGB, TLR1, CMBL, MMP11, ETV7, MACC1, SLC1A3, REPS2, DNAJA1, IFIT1, PCDH18, PEAR1, NFAM1, RSAD2, BMPER, HLA-F, TRAF2, SAMHD1, EPHX2, TNFRSF18, CIMAP1B, SMAD9, MOB3B, GCHFR, SLCO3A1, IBSP, CD38, SYT7, SULF2, MFSD2A, G0S2, SLC1A7, DCHS2, ADAR, PPL, RASSF2, ZC3H12C, CMYA5, ATP2A3, MAF, MICALL2, NPAS2, CD248, IFI27, KLRD1, IFNAR1, SPON2, RSPO3, RNF125, ZNF385D, MAOB, TTYH2, EFNB3, DUSP5, GCH1, POU2F2, C11orf96, CRABP2, PDGFRL, SP110, AIF1L, SQOR, LIF, ELN, ALDH1A1, PDZD4, TMEM217, COXFA4L2, FAS, NFKBIZ, MAN1C1, IL12RB1, SERPINB2, ZMIZ2, GPR37L1, IFNAR2, CLIC2, TDRD7, VCAM1, ACSL3, STK32B, ADH1B, ANKRD24, SLFN5, GBP3, CLDN16, RBM47, GRIP1, TMT1B, HSD11B1, SLC8A1, C1QTNF1, SEC14L5, ADAMTSL1, PDGFD, PLA2G4C, CYP7B1, KLHL38, TAFA5, CNTNAP1, ADGRG6, TNFSF4, ADAP2, PTX3, SPEG, TNFRSF9, EIF2AK2, STX11, PRLR, PNPT1, NALCN, PRSS3, FAM107A, KCNB1, JAKMIP3, MMP25, KRT4, GPER1, IFITM1, TNFRSF8, PODNL1, IFIT2, EPSTI1, MICB, TENM4, GMPR, IFI44L, HECW2, IFNGR2, TRIM22, SPHK1, PPFIBP2, PDCD5, CLMB, CRYBG1, TSPAN12, INHBA, RAB7B, P2RX6, COLEC12, NFKBIA, NOCT, ISG15, RASD1, CXCL6, SNTA1, CD200, TRIM25, INSIG1, CPAMD8, SGK2, BTG3, PID1, TEX11, MAFF, SMCO2, CD34, CHSY3, CNTN2, CTSH, RGS11, DBNDD1, IL6, ASXL3, MTCL1, KIF4A, KLHL3, GREM2, TNF, FBXO32, TRABD2A, CCN4, TIFA, HEYL, ADGRD1, LAMC2, KRT86, TNFRSF1B, MEOX1, GPR132, MAMSTR, UCN2, NEURL1B, KCNS1, PCDH17, SELENBP1, WDFY4, IRAK3, CXCL14, DUSP8, SLITRK1, TNIP1, IKBKE, DAPK1, MYB, PLA1A, HMCN2, STAT4, KLHL5, CORO6, LSP1, ALDH1B1, CSRNP3, TYMP, PNCK, RIPK2, CCDC85A, LRFN1, TRIM14, BTC, CXCL1, TMEM38A, DBP, PLEKHH2, PATL2, OLFM2, RARRES1, SP100, ID1, SLC25A27, MT2A, CFB, YPEL4, CHST6, BATF2, MCOLN2, EXOC3L4, OSR1, ANGPTL4, GDPD5, BRINP1, THEMIS2, ADCY4, PNPLA7, BEST4, MT1F, SLC11A2, CHRNA1, CCL13, SAA1, ALDH3A1, TMEM62, MLPH, APOLD1, HBEGF, PDE10A, SQLE, NANOS1, ZNF185, PML, MAP7, MAP3K8, GLDN, UBD, SEPTIN5, ACHE, KCND3, HERC6, CDKL1, TSPAN11, SH3TC2, CDO1, THRB, GPD2, ADAMTS15, ATF3, WTAP, VSIR, PPP1R3C, SULT1C4, TNC, IFI30, SAMD9, SLC38A4, CMKLR1, ANKRD29, SAMD9L, USP53, GARNL3, ISG20, HLA-C, STAP2, CCL2, TNFAIP2, STON1, TLCD1, PLK3, TOX, SLC6A17, KIRREL3, PSTPIP2, PSCA, MOV10L1, MMP13, OR2I1, SLC29A4, WWC1, TRIM21, HTR2A, TMEM150B, FGF9, IFI6, P3H2, B2M, STAC, E2F7, SEMA6C, RHBDF2, NRARP, SHANK1, FRRS1L, RGN, CHRM2, C17orf58, RGS20, OASL, CCDC102B, TAP2, DES, TMEM130, LOC102724428, CD40, BATF3, HELZ2, KIAA1217, PTPRO, CXCL2, HYOU1, ELF3, IL18R1, CD70, CST1, ROBO1, GBP5, GAS7, SERTAD4, PI16, PDCD1LG2, SNX32, OAS3, BHLHE40, PALM, SELENOP, CCL5, SLC7A2, H2BC21, SPTBN4, NCEH1, KCNJ15, IFI35, CADPS2, CCDC194, RIMS3, ABCA5, F2R, ARHGEF37, CSF2RB, WARS1, TMEM132A, HEY1, CALHM6, FGF13, RASL10B, NIM1K, IER3, EHF, TMEM25, FOSL1, HSPA12B, AMPD3, SLCO2B1, TRIM47, GBP2, RELT, SYPL2, SOX8, AFF3, RNASE13, SLCO2A1, CLCNKB, TLR3, RCAN1, CRACR2B, CABCOCO1, HPN, MYH11, ELOVL7, NMI, TP63, ABCA8, SLC43A2, C3, MALL, CYLD, GCA, PPP1R12B, ZFHX2, HROB, TLR5, USP54, TSPAN2, OAS1, TAP1, FMNL3, ST6GALNAC5, CASS4, PRRG4, TNFSF15, PMAIP1, KRT7, TOX2, IL32, ABI3BP, RASL11A, PHGDH, RPS6KL1

Column: 12931_2022_2046_MOESM1_ESM.xlsx-TNFvsControl-Unnamed_1
Genes (907): SEMA6C, INMT, LRCH1, GP1BA, MARCHF3, DNER, ROBO1, OTULINL, FBXO32, NCOA7, PPP1R3C, MMP12, CPEB1, ADAM33, PPP1R14A, FOXQ1, PTGES, DDX60, PML, ELOVL7, PRSS3, STAP2, GCA, MT1X, CLSTN3, ADH1B, PSME1, GAS7, AIF1L, SLC29A4, CLSPN, GPD2, TNFRSF13C, ICAM2, ALDH1A1, JAK3, PLXNA4, ENPP5, ARMH1, SLC14A1, TMEM217, FOS, MMP11, IL18R1, MT1E, HEYL, PIM3, CHADL, OSR1, NLGN3, DBNDD1, SGK2, ZNF503, LAP3, SIK1, SPTBN4, C1QTNF1, OLFM2, SLC9A9, GDF10, ACSL3, TAP1, CD70, IL16, PHGDH, ZNF704, FGF18, KLHL38, CCL13, CD40, THEMIS2, MECOM, COXFA4L3, CXCL11, DDX60L, FGF9, OASL, CDH22, RHOH, RND1, BMP2, SRGN, TNFSF15, MYB, SLC25A27, MME, CDH6, MMP3, TRABD2A, COXFA4L2, NOTCH3, CXCL12, BEST4, C10orf105, CXCL3, NFE2L3, PLA2G4C, SLC7A14, HMCN2, MYH11, FAM171A2, LSP1, CSF1, MOB3B, CD37, SELENOP, BATF2, NOCT, JUNB, RELB, SEC14L5, CYP2S1, ST6GALNAC5, GNG7, CDKN1C, LYN, AKR1B1, APOLD1, TNFRSF9, TLR5, APOL2, CALHM6, RARRES1, KIAA1217, CCN4, TLR1, HSD17B6, TMEFF1, H2AC18, MEGF10, STON1, ID1, CXCL9, ADM2, IFI6, EBI3, TMEM91, GNA15, ELOVL2, SPON2, PARP14, GRAMD1A, LBX2, ALKAL2, NPAS1, TRIM47, NPAS2, MT1G, IL32, CSF3, GRIP1, POPDC2, TRIB2, VSIR, CASZ1, SLC15A3, EGR3, PHLDA2, KCNQ3, ZDHHC23, PDK4, KCNS1, SLC28A3, OSR2, TNFRSF8, IL6, RBM20, SEMA3B, AMPD3, GPR132, MTCL1, GPRC5B, CR1L, ICAM1, WTAP, INSIG1, HELZ2, INHBA, TMEM229B, CD200, KLHL3, CLMB, RIMS3, CSRNP3, IL12RB1, SAA1, HEATR9, TAP2, MEOX1, QPRT, USP53, MAMSTR, PSME2, SYNPO2, SLITRK6, PPFIBP2, CMYA5, SESN3, ZNF385D, TSPAN11, INKA2, PLSCR1, TRAF2, CYLD, NAMPT, CA8, EPHB6, SLC7A2, PRRG4, ERVMER34-1, RCSD1, SLAMF8, MTARC1, REPS2, CCKAR, ADORA2A, IL18BP, CD83, CCN5, RASSF9, PID1, MAOB, TRIM14, CFAP161, FILIP1L, CCDC194, E2F7, VASH2, PDGFRL, PRAG1, CCL1, IFI27, CYP27B1, GBP1, SHANK2, TNFAIP6, PIK3AP1, EXTL1, THRB, TAC3, NCEH1, GPR37L1, BATF3, NFKBIZ, IL1B, CABCOCO1, PDZD7, SLC22A4, HSD11B1, CMBL, FAM107A, IGFBPL1, ASXL3, CGNL1, IL1RN, KRT7, TNC, ATP2A3, CCL2, WDFY4, STK32B, SLC6A17, MCOLN2, IL13RA2, HCFC1R1, RGMA, HMGCS1, IL1A, CNTN2, GRIN2A, CXCL1, CD82, RASL10B, IFNAR2, IL17RD, RTL10, CFB, PRLR, CADPS2, CH25H, HBEGF, RBM47, EXOC3L4, PI16, LFNG, IL17RB, COL26A1, TNFRSF19, ST3GAL6, NALCN, FGF13, CDO1, PMAIP1, MEI1, GK, ZC3H12A, C3, KRT4, MSC, GCK, FGF14, A4GALT, PTK2B, NFKB2, ZFHX2, PDCD1LG2, RHBDF2, SYPL2, BIRC3, GDPD5, CLIC2, IL4I1, TRIM69, ELF3, HEY1, MTCL3, ABCA5, MAF, APOL1, DEPTOR, LAMB3, NEURL3, HECW2, RASSF2, ZNF185, CYGB, KIRREL3, LGALS9, RGS20, MICB, INSYN2A, ATP8B4, PTP4A3, MT2A, GREM2, SULT1C4, ABCA8, PNCK, SERPINA10, B2M, TMT1B, SLCO5A1, NFKBIE, BDKRB1, APOL3, TRIM36, CYS1, PHEX, IFITM1, NFAM1, PRR7, KDR, HTR2A, NUAK2, FAM167A, CHRM2, FAM171B, CCL8, LIPG, CXCL5, ABI3BP, SYNE2, PODNL1, PSCA, ANO9, PANX1, VCAM1, JAG2, HSPA6, BCL7A, CDKN2B, KYNU, DNAJA1, UCN2, SELENOK, BHLHE40, HSF4, TNFRSF1B, ANGPTL4, AFF3, NFKB1, HES4, PDLIM4, ZNF267, STAT4, DBI, SNX32, IER3, SLC1A7, TMEM205, CXCL14, MEST, OAS3, MAFF, ENOX1, COL22A1, TCIM, LMTK1, TSPAN2, ID3, RTP4, MFSD2A, WARS1, FBXW10B, RASD2, FGD6, ZC3H12C, RAB7B, UBD, ECT2, SLC43A2, SPX, PLEKHH2, GCHFR, CDKL1, MICALL2, BST2, CRABP1, SH3TC2, IRF1, SOX15, MYO10, OAS2, VWA5A, TNIP1, CPED1, ARHGAP42, FOSL1, OAS1, NANOS1, CCDC28B, CNTNAP1, TMEM26, CTSS, DES, HLA-B, ELFN2, ITPR2, KCND3, GSAP, FAM241A, NEURL1B, HROB, HLA-C, IFIT5, SNTA1, TLDC2, CXCL2, SLC38A4, TNXB, KCNB1, HSPA12B, IRAK3, RGS5, PLEKHG6, RSPO3, SAMHD1, LIF, EPHB3, SAMD13, SEC16B, PDE4B, GVQW3, APBA2, RND2, KITLG, L1TD1, P2RX6, EPSTI1, RDH5, PLAAT4, LPXN, TIFA, TRPA1, MMP13, PDE10A, PARP9, BID, DBP, TRAF1, SMAD9, PPP4R4, PDPN, CYP26B1, GGT5, CXCL8, SAMD9, CIMAP1B, KIF4A, JAKMIP3, EHF, MMP9, DHX58, ERBB3, ADAP2, GMPR, MLKL, MYBL1, TMEM51, TENM4, EDN1, TEX11, SAMD3, CYB5A, HLA-F, SCN1B, WFDC1, ANKLE2, HSPB3, IKBKE, TNFSF4, ATP2B1, FAXDC2, GJD3, MACC1, SMCO2, ADGRD1, SHANK1, C11orf96, IL7R, KRT86, EIF2AK2, PDE4D, SP110, BCL2A1, TLR3, ADAMTS4, SPATA13, TLR2, CRABP2, MAP3K5, TMEM178B, FTCD, CELF2, NRP2, NRARP, PARP12, COLEC12, TDRD7, PTPRO, TAFA5, AK5, METTL27, ZNF488, SLCO3A1, SRGAP3, SYT7, PRAM1, SLC8A3, TMEM132A, CD274, PALM, SAMD9L, CMKLR1, DCLK3, CHSY3, VANGL2, GBP3, RNF125, ANGPTL1, SLC4A3, CHRNA1, PLEKHB1, PIK3C2B, CRACR2B, SULF2, INHBB, MX1, ADCY4, SAMD11, ATF3, MX2, SLCO2A1, GATA6, FAS, RASL11A, BTN2A2, NIM1K, DLL4, SQLE, FMNL3, ANKRD1, RGN, KNDC1, SMPD2, TNIP3, EPB41L4B, CHST15, SPIB, GBP4, LAMC2, PTH1R, RPS6KL1, CX3CL1, KAZALD1, WNT11, OMD, TP63, TMEM62, MALL, G0S2, KCNJ6, KLHL5, CGAS, TMEM38A, RFTN1, IRAK2, NPTX1, SPHK1, ZMIZ2, DTX3L, SGPP2, ADH1C, IL15RA, SLC39A8, H2BC21, ZNFX1, TSPAN33, ACHE, EREG, BRINP1, ACKR4, PDE1A, SP100, ANO1, BTG3, FRRS1L, KCNJ15, CLDN1, MOV10L1, TM4SF1, CSF2RB, L3MBTL4, APOL6, NFKBIA, ADAP1, SLC40A1, ARHGEF37, ISG20, PPTC7, PLIN1, IL33, LAD1, MMP1, PTCH1, PPL, ADGRG6, C20orf204, PAQR6, STX11, MRGPRX3, IL6R, MAN1C1, STAT1, PNPLA7, GBP5, CUBN, MAP2K6, HCK, CELSR2, IRF7, ETV7, SEPTIN5, ISG15, SSTR1, ALDH3A1, CORO6, UXS1, DHRS3, CMPK2, MYLIP, ANKRD24, CD248, DRAM1, CYP7B1, F2R, RRAD, HERC5, FRMD4A, CHDH, PLA2G4A, KCNE3, SGCD, ASIC1, IFIH1, SLC37A1, SLC2A6, CXCL6, NRG1, SOX8, USP18, TSPAN12, UBE2L6, FGL2, ITGA1, RNASE13, MMP25, TRIL, ACTN2, P3H2, P4HA3, GPR84, IFI35, HERC6, KCNK15, YPEL4, PSMB9, C11orf87, MT1F, SSTR2, EYA1, MT1M, GPER1, KLRD1, TDRD6, ADAMTSL1, MAP7, IFI30, PPP1R12B, PSTPIP2, CXCL10, FPGT-TNNI3K, RASD1, DAPK1, CD38, IFNAR1, CSGALNACT1, TTYH2, IL3RA, TOX2, PRDM6, TNFAIP2, PCDH17, KCNA3, COL21A1, SLC39A14, S1PR1, TRMT9B, NXPH3, C17orf58, IFIT1, TNFSF13B, USP54, CCL20, TMEM130, CASS4, ANKRD29, TNFRSF18, SAA2, HLA-DOB, PATL2, PDZD4, CYP39A1, IFI44L, SQOR, PTGDR2, BTC, GLP2R, SARDH, ACSL5, TLR6, IFIT3, LONRF2, GJB2, EPHX2, RFLNA, IFI44, OMG, DCHS2, FHL1, NOS2, BHLHE41, POU2F2, RNF144B, PARP10, CLCNKB, AMT, PLK3, PDCD5, SPEG, ADAMTS15, TFPI2, MYOCD, MAP3K8, C2, CHI3L2, RHBDL2, RASGRP1, XAF1, CLDN16, EGR1, PRSS35, SDC1, RELT, PLA1A, SLITRK1, NINJ1, FAM90A1, GARNL3, WWC1, MACROH2A2, RASL11B, PNPT1, ANKRD65, SLC1A3, DUSP5, GGH, IFNGR2, RCAN1, SLC8A1, BACH2, RIGI, PTGS2, SLC11A2, HSD17B14, GRIP2, ESM1, EFNB3, TNFSF18, TMEM25, SLFN5, SERPINB2, SULT1A1, LRRC49, TYMP, CD34, RGS4, FOXF2, ALDH1B1, CCDC169, FAM131B, CRYBG1, IBSP, TNFAIP3, ERAP1, CTSH, SOD2, HYOU1, TRIM21, HIVEP3, GCH1, CCL11, PDGFD, PLAAT2, PPIF, PLN, LRFN1, PTX3, SPNS2, RAB26, SCN2B, PILRA, IFIT2, BMAL2, GBP2, TLCD1, SLCO2B1, PLPP2, MLPH, CNGA3, CPAMD8, DUSP8, TMEM150B, CD74, TOX, SELENBP1, NKX3-1, TNF, SETBP1, ASPN, SERTAD4, RASL12, PPP3CC, NEIL1, CCL5, TNFRSF21, BMPER, STAC, HLA-A, KCNS2, ATP1A2, TAPBP, CCDC102B, PCDH18, OLR1, NMI, TRIM25, GLDN, RGS11, RIPK2, TRIM22, MTSS1, RSAD2, MAPT, PEAR1, ARID5A, CCDC85A, AHNAK2, CST1, SERPINB8, CHST6, ELN, NOD2, ADAR, HPN, WIPF3, PLCB1
